Paper: PMC10908857
Gene lists read by software from the paper's tables and supplementary files (Rummagene). Names were converted to human gene symbols, whatever the organism studied; row order is not kept.

Column: 41598_2024_55865_MOESM1_ESM.pdf-16-Sample
Genes (15): PSMD1, RPS13, RPS15, RPS17, RPS19, RPS20, RPS21, RPS23, RPS24, RPS25, RPS26, RPS27, RPS28, RPS29, RPS5
